Gene lists read by software from the paper's tables and supplementary files (Rummagene). Names were converted to human gene symbols, whatever the organism studied; row order is not kept.

Genes (29): SMOC2 ASIC2 LSM1 PKNOX1 RDM1 MED20 CASP9 MRE11 GJE1 CTSS DYNC1I1 ERCC4 PSMB4 PSMB1 MME CYP2A6 P4HA3 MTHFR ERCC3 DCC F2 ALOX12 ALDH1A1 CDH13 PLEKHG1 HTR7 CTLA4 EPHX1 IFNGR2
Column: v1.xml-Table_2-Gene

Genes (17): STK31 ABCC1 BTRC IL10RA NEK4 ATM PPARD PTPRN2 TCF4 SRD5A2 SELP IL17RD CYP17A1 ABCC6 NFATC4 IGF1R EDN1
Column: v1.xml-Table_3-Gene

Genes (8): MTHFR ALOX12 BTRC SELP EDN1 EPHX1 NEK4 PTPRN2
Column: APJCP-27-6-1967-s001.xlsx-Effect_of_non-syn_Polyphen-2-Gene

Genes (11): EDN1 RDM1 EPHX1 NEK4 SELP PTPRN2 STK31 ALOX12 BTRC IL10RA MTHFR
Column: APJCP-27-6-1967-s001.xlsx-Effect_of_non-syn_SIFT-Gene

Genes (45): ALDH1A1 CYP2A6 MME MED20 NFATC4 HTR7 STK31 ABCC1 EPHX1 WBP1L CDH13 C11orf65 CTSS EDN1 F2 IL17RD P4HA3 MTHFR SELP TCF4 SMOC2 PTPRN2 PKNOX1 PLEKHG1 BTRC PPARD ATM LSM1 PSMB1 TMEM50B DCC PSMB4 ASIC2 SRD5A2 ALOX12 ERCC4 MRE11 NEK4 CASP9 DYNC1I1 ABCC6 IGF1R RDM1 IFNGR2 IL10RA
Column: APJCP-27-6-1967-s001.xlsx-Near_or_overlapped_gens-Overlapped_Gene

Genes (96): TCF7 MAFK ZEB1 SIN3A SP2 TAF1 MYBL2 EP300 SREBF2 ZHX2 TAF7 TEAD4 ZNF639 DEAF1 USF2 ZKSCAN1 HDAC3 CREM TBX3 MEF2A POU2F2 NR2F2 NR0B1 JUN CTCFL RUNX1 ZHX1 SMARCA4 ZBTB33 NR2F1 SP1 ETV4 BCL3 NFIC EBF1 MAFF USF1 SIX5 GATA3 ETV6 KLF16 TCF7L2 KDM5A RFX5 ETS1 H2AZ1 CTCF NR3C1 MNT TBP SMARCB1 HCFC1 IRF2 ARID3A BHLHE40 CEBPB CBFB NR2C2 FOSL1 ZC3H11A IRF4 GABPA SPI1 NEUROD1 ATF1 IKZF1 ZBED1 MYC ZZZ3 SP4 BACH1 GMEB1 HNF4A REST CREB1 FOXM1 FOS ELK1 SMAD1 SMAD5 ELF1 THAP1 SOX13 HDAC6 ATF3 PKNOX1 ZBTB7A E2F6 NR2F6 HNF1A KDM1A E2F4 HDAC2 MGA RUNX3 ATF2
Column: APJCP-27-6-1967-s001.xlsx-Regulatory_ele_encode-Feature_Type

Paper: PMC13726372
